Paper: PMC9038526 (part 2 of 2)
Gene lists read by software from the paper's tables and supplementary files (Rummagene). Names were converted to human gene symbols, whatever the organism studied; row order is not kept.

Column: mmc1.xlsx-postCOVID_LPS_vs_healthy_L-symbols_98
Caption: we studied a sub-cohort from a large SARS-CoV-2 seroprevalence study in healthcare workers15 (Table **S1**)  Table S1
Genes (1122): RGS18, LDLRAD3, TSEN34, RIC8B, MUCL1, TMEM176B, ARL4D, KRCC1, SOCS6, NAT1, PLA2G4C, ITGA6, ZNF445, FHAD1, ADSS1, TNS1, THRA, ZMYND15, PDLIM5, ARHGAP26, SERPINB9, INKA2, RHOBTB3, GTF2H2C, CHI3L1, GOLIM4, ABHD6, GSPT2, ETV5, PODXL, HEATR5A, TMEM71, VAT1, NPRL2, ARHGEF5, DNAJC25, RGCC, FFAR2, CHCHD10, LPO, VENTX, KIFC3, ZNF641, LRP3, NEDD9, CXCL3, DOCK6, PTGFRN, HMOX1, DNAJC10, AMMECR1, ZFYVE28, DEXI, EGFL7, HSF1, ATP6V0D2, DUSP5, MEI1, IL6R, COQ10A, ZNF605, TICAM1, FUT8, ZBTB14, TIPARP, SLC2A5, HMG20B, DHRS11, KANK3, PIGC, ZSCAN9, SLC36A1, BCAR1, MS4A6A, ALDH5A1, RNF170, CSGALNACT1, BEX3, JAKMIP2, CXCL5, PLCD1, VNN2, APOL4, ABHD15, PLBD1, CCND2, DSE, DGCR8, ATG16L2, PLIN2, FMO5, ZNF302, ITGA4, CYP4V2, PDGFB, ZBTB7C, SRD5A3, CLEC4E, TMEM114, SNCA, ENTHD1, METTL1, PDE4D, LRRK2, DLEC1, MRTFB, RILPL1, NIPAL4, VRK2, GK5, GADD45B, ADARB1, FLI1, TROAP, GTF2IRD1, EPB41L1, CYP27B1, SIGLEC16, CDCA7L, RALGDS, USP27X, TP53, UBE2L6, COQ2, VNN1, PIGF, CXCL2, TANGO6, NT5E, BRCA2, LRRCC1, FNBP4, MT-ATP8, CLEC4A, DNM1, VSIR, DDO, RIPOR2, NFYB, FCGR1A, PRKDC, RNGTT, RASGRP3, STAU2, NAMPT, STEAP3, MFAP5, SLC17A9, PPP2R5B, NMNAT2, LTBP2, PM20D2, H2AC6, ZKSCAN2, GM2A, ARHGEF28, PIK3IP1, HSPE1, IFT88, GALNT10, PEX14, FAM180B, DUSP4, B3GLCT, PLOD2, PLAAT3, NHSL1, ZNF480, NINJ2, SLC6A8, SLC16A7, ADM, NIN, TEX261, PXK, CAMSAP1, RAPGEF3, TSEN54, AMOTL1, PPBP, SORBS3, PALLD, AGRP, RASGRP4, RAVER2, ZNF747, GGTA1, ZNF225, SPARC, KL, HSPA6, TMEM132A, UBC, LIMD1, M1AP, SLC29A3, USP46, CLEC6A, CD300A, PGBD2, OBSCN, CDC42BPA, FBXL4, H2BC11, CTSW, SAC3D1, WDFY1, SYT17, GPR141, SEMA7A, CRYZ, ACBD3, MAFB, USP2, ZFP3, SLCO2B1, ZNF486, NOCT, ZNF484, NCOR2, HDAC4, TOGARAM2, ISCA1, RUBCNL, PTPN4, ATP2A3, MYBL2, NCOA5, CASD1, NR1D1, CRY2, TEC, MYH11, TPRA1, SLCO4A1, MKKS, HCST, RCL1, NDUFB8, SGSH, SOCS2, TUBA4A, CDYL2, TECR, SLC9A9, ATP8B4, BLM, TBC1D14, HAGHL, RPL36, PLEKHG3, GUK1, LRRC25, CASS4, SLC38A12, CTSD, ZBTB39, IRF8, KIAA0586, SCD, ATF3, CDC20, TMEM229B, ERCC4, JUN, COL6A2, GPR161, TRIM37, IDH2, SMTNL1, PROC, ABCG2, MON1A, S100A12, NEIL1, ENPP2, UPP1, RPS5, SPNS1, WDHD1, LGALS9, DAB2, PPP4R1, SFXN5, TGFBI, PPP1R15A, ITGAV, TNFSF14, ATPSCKMT, ZNF671, SLC16A6, DGAT2, ADA, BBC3, SLC2A1, WWTR1, BATF, ZDHHC2, KCTD7, ZFP30, GRIN3A, SLC26A2, MCM3, FKBP4, MPP7, CHST7, S100A9, MILR1, LPL, G6PD, DHFR, GALNT1, HDAC10, AGK, ENC1, KIAA0232, ADAMTS14, LIG4, HIPK2, SMIM19, CEBPB, IBA57, HES2, FSD1L, RHOH, MARCKSL1, RASSF7, UBTD2, EIF4A1, TIGD6, PRUNE2, APOL2, SLC39A8, CRY1, TSNARE1, S100A16, SHB, COLQ, WARS1, SLC7A11, ZSCAN18, RANBP6, NAIP, SLC35E4, GAB1, MAN1A2, ADGRE1, MRTO4, SLC27A1, NCF1, FKBP9, CSF1R, MXD1, ABCG1, SLC7A1, CHML, SPTBN4, KIF20A, CKB, JAK3, TPX2, CARMIL1, LTBP3, APLN, BCL2, TREM2, GLT1D1, EGR1, CYP3A5, SIGLEC10, EVL, TECPR2, RIMS3, LAT2, ZKSCAN4, THBS1, ABCF2, PLPP6, GCNT1, POFUT1, ACTL6A, CYTH3, ZFPL1, GPR65, MMP1, SLC12A2, NAA80, UBE2E3, CBLB, PLK3, TMT1A, PLAU, ETS1, DDX20, MTMR9, NR2C2AP, SLC47A1, S100A8, APOC1, GPR35, HPCAL1, CD36, VTN, IKBKE, XYLT1, DISC1, DHRS9, MIMS1, OPTN, CD83, RPS2, ZNF738, PADI2, HYCC1, TIMP1, IL4I1, CD59, TMEM91, LDHB, TMEM65, CYP20A1, ZNF431, DUSP6, IL7R, HIF1A, CARD19, MSL3, PER1, CAPN11, GRAMD1B, KATNAL1, KAT14, RHOU, CD163, DYNC2H1, SIGLEC11, PRKCB, RNF126, ZMAT1, ARMCX4, DHX34, HCAR3, RAB3A, CCL8, ARSB, CEP70, ZSCAN20, SLC19A2, TCHH, CXCL1, GBP5, CRELD2, FBXO45, KCTD3, TBL1XR1, ZNF354A, ZNF780A, CYB5R2, PTCRA, EVC, MCU, WDR35, KCNE1, MEF2C, IER5L, HSD11B1, TACSTD2, GSTM2, ZNF460, NR1H3, CLK3, TMTC4, KREMEN1, CNPY4, URB2, CSTF2, IRAK1, BTBD3, PIGM, ACTN4, CXCR4, LACC1, TTLL4, BHLHE40, AFAP1L1, ITGA5, PRKCA, PER3, ANKZF1, CCDC85B, C3AR1, ID2, MMP10, CYB5A, P2RY6, TGFB1, MYOZ1, VCAN, TMEM158, GPR68, MCM4, RMI1, SLC35B4, SEPTIN10, CSNK2A1, ZNF532, TASOR, GALNT12, RETN, LDLRAP1, EEPD1, FAM13A, TBC1D2, LAMC1, VPS54, INPP5F, FADS2, GIMAP6, FAM151B, HK2, CHIT1, RCBTB1, ACAT2, IL27, ABHD17B, ZNF629, USP31, AMIGO2, KIFBP, MTFR2, ACOD1, TGFA, SLC35A5, INSIG1, ZNF622, CHKA, BANP, GLIS3, SYNGAP1, BST1, TIGAR, FLVCR1, BIRC7, PLA2G15, MRC2, MYO9B, TSKU, RBP4, CCL23, SEPTIN9, LSM6, PKP2, CDH23, SAP30, SFMBT1, PALM2AKAP2, PCARE, LIMS2, TMEM121B, SERPINI1, MARVELD1, NXPE3, IL1A, CD300E, RAD51D, PIK3CD, HSPG2, DCBLD2, CAPN5, SLC25A29, TRAM2, BIN1, INTS2, ZNF280D, MLKL, INTS7, LIN7A, GADD45G, YES1, ELK3, SCAMP5, FZD4, TFEB, TXN, IL32, PTGES, SLC7A8, RNASEH2C, IQGAP3, TAGAP, UQCC5, TOR1AIP1, CORO1A, EEIG2, NFE2L3, CDKN2C, FABP3, MYC, CCL7, PEDS1, TMEM140, SCARB1, NDFIP2, RNF227, AMPD2, CHAD, SERPINH1, SLA, IGFBP4, RAB39A, TLR5, RFX2, CD93, CTSV, WHRN, BDP1, GEM, FOXRED2, GATAD2B, UBASH3B, SLC25A12, GARRE1, KIF2A, SLC39A14, PABPC4, HSP90AB1, RPS28, C21orf91, SPIN3, DSC2, ATF7IP, PPDPF, BBLN, TNNT3, TMEM176A, NFKBIZ, IKZF2, KIAA1614, DOCK5, HSPB1, GPI, NLRP12, BORCS7, NECTIN1, SLC26A11, TRIB3, CLCN4, FN1, CCR2, INF2, RPSA2, P2RY1, STK17B, DNASE2B, CH25H, HDGFL3, BTG2, HMGB2, CYSLTR1, SLC66A1, OGFR, CYTL1, TUBE1, MYO1A, STK10, SLC19A1, RRAGD, CHAMP1, STON1, CASP5, CNKSR3, ZNF180, PSD3, OVOL1, GIMAP8, FZD1, A2M, MTHFD1, BBS5, LCMT2, NCK2, RAB20, MFSD12, REV3L, FICD, MAP10, ARMC6, ZNF175, DDIT3, H3C6, HILPDA, ZNF268, MLLT3, DNAJC6, EXOSC5, CKS2, TMOD2, MISP3, SIGLEC5, CNIH3, MGLL, ZNF703, DBP, HSPH1, TRPM2, CEMIP, FBXL15, ZSCAN26, PWWP2A, LIMD2, ARHGEF40, MCRIP2, NPR1, SLC37A2, AVPI1, TYSND1, CLTCL1, HAVCR1, ARHGAP22, PTGER2, SLC51A, GPX3, ZC3H12D, PCOLCE2, MIOS, ZNF385A, TESPA1, ALDOA, CD22, ZNF559, ADGRE2, CRH, LAD1, KLHL24, METTL25, TNFSF9, PLEK2, TTPAL, POC5, DHRS13, PDE2A, UQCRHL, ARL13B, KCNC4, RESF1, KBTBD8, TMEM167A, LRRC45, KBTBD7, LARS2, ANKH, MKI67, L3MBTL4, TMEM67, GSTM4, MERTK, EDEM3, TMEM178A, LIPA, KDM8, RRM2, HPSE, CCNYL1, GALC, PLEKHG2, TLR8, RPLP0, LILRA5, KRABD3, B3GALNT1, SLX4IP, SH3BP5, PID1, CHLSN, HEATR3, TTYH2, FBXO31, TRANK1, FANCE, PTTG1, FKTN, ACKR3, DNAJB5, CD300C, RPL3, ELL, PRXL2B, PDGFC, SPON2, CRABP2, HS6ST1, MPEG1, IL6, CD300H, MFGE8, BRI3BP, ACOT7, SERPINF1, PTPN22, RHOF, MAST2, NUP210, PIM1, EXOC6, GOLPH3L, HYCC2, SPSB1, NRP1, CCDC149, MNMIP1, GNG12, NAA40, CRISPLD2, PAXBP1, EIF5A2, CCL2, ITGB3, TMEM135, LANCL2, PWWP2B, ME3, CEMIP2, ZNF469, CD300LF, ARHGAP6, OR6N1, SLC9A7, ICA1, FDX1, SGF29, GPD1, SOX13, PPM1H, TCF4, CPE, NGLY1, MMP8, KLHL6, WDFY3, CARD14, CALM2, C1QTNF1, COMMD7, DPY19L1, QNG1, VAV2, C1orf74, IGFBP2, FGR, TRAF4, UBE2D4, TMBIM4, ZNF689, GALM, QPRT, EAF1, LGALS3, ISG20, ZNF281, EMD, PIF1, POP5, PUS7L, ICOSLG, ZNF319, DNER, ZNF33A, TNFRSF8, ZNF217, USP1, KLHL18, LILRB2, PDPN, MYCL, LDHD, DNMBP, FPR1, NDRG1, PRDM2, MRPL44, PRR33, DGKD, GAPT, CES4A, ANTXR2, SEC14L2, CXCL6, BLVRB, ITPRIPL2, AOC3, HFE, USP12, TAFA4, TMEM170B, ID3, FOS, ANAPC15, DENND2B, CLIP2, HCAR2, PPME1, SNRPA, SIRPB2, MTOR, MIS12, SMAD6, ATG9B, RRP1, FKRP, ERP29, ZNF75A, CHDH, SLAMF8, CD209, H4C9, RTN4IP1, DPH1, ZDBF2, IFT46, DLEU7, EPHB1, FAM193B, SPTBN1, DOLK, CD14, NLRC4, SNRPA1, PPIL1, DNAJB1, COL6A1, ATPAF1, GLDN, CLIP4, CD163L1, SLC27A3, SFI1, CEP350, ERCC8, PLA2G7, SLFN12, HPS3, ZBTB25, FPR2, COL8A2, AMDHD2, TUFT1, SLC29A1, ZNF182, SH3PXD2B, RASSF2, TASL, CCM2L, TIMP3, FAM20A, TLNRD1, C10orf88, RASGEF1B, MXI1, SARM1, ZNF396, CYP2R1, XKR8, PTK2, LIMK2, ZNF780B, ANKRD37, CBFA2T3, ARPIN, ELOVL3, SHPK, DHDH, FOLR1, CEP19, MPHOSPH6, PIGX, SGPL1, PARP6, CNOT6, PVR, SGK1, LSP1, KCNJ5, ITGA3, PLCD3, PHF3, FOXN2, ZNF41, ALDH7A1, CCNB2, ZNF316, SLC46A3, TIFA, SLC2A3, SACS, DYSF, SCG3, ACAD8, FBP1, PPIP5K1, CCL28, EPHA1, DEPP1, MAF, EIF4EBP1, MEFV, HRH1, ZCCHC24, EEF1AKMT3, AFG2A, GRHL1, TRPS1, CNBP, TMEM38B, TIMM10, CHST2, ABHD5, CD226, MANF, CREM, TESK2, ATP5F1D, FTL, FILIP1L, VAV3, CHST14, C5AR2, PFKP, ZNF804A, PIK3R6, CLEC4D, FGFR1, IKBIP, HMGA1, BMP1, CLK1, CCDC170, VMP1, CSTB, MED15, GDF15, UAP1, CIITA, MYBPH, TNIP3, MAP2K6, CCNB1, ZNF586, KCNJ2, MIER3, CIRSR, COL24A1, RGS2, SLC48A1, STX2, EXTL3, TMEM237, RPLP1, VWF, HLA-DOA, C2CD5, SLC28A3, SDHA, TREML2, SLC2A4RG, ARHGAP35, CALCRL, ALOX15B, IRF1, TOP2A, NGFR, PTPN13, ADCY3, CARD11, POU2F2, SIGLEC12, PPM1L, OSBPL3, METTL26, CEP15, NAB1, BAG3, BATF3, DHCR24, TDRKH, PDP1, TNNI2, PLXNA2, CSF1, ABCC5, DPYSL3, SLC16A10, CIPC, NCKIPSD, TFDP1, CACNA2D4, TM4SF19, SPACA6, OSGIN2, ITPKB, GPC4, ZNF37A, H4C8, ITGAE, IGSF10, NRP2, PSPH, PEBP4, TRIP10, CD52, DOCK3, CNOT12, ZNF334, KCNA10, IL1R1, ZFHX2, N4BP3, RARG, TK2, IFT54, ACP5, THOP1, SERPINB8

Column: mmc1.xlsx-postCOVID_ctr_vs_Spike-symbols_98
Caption: we studied a sub-cohort from a large SARS-CoV-2 seroprevalence study in healthcare workers15 (Table **S1**)  Table S1
Genes (761): PARP14, PRX, SNTA1, PYROXD2, ZC3HAV1, NINJ2, FOSB, TPM2, IFI44, MTSS1, C1orf54, CPAMD8, PKD1, RFX1, HS6ST1, CHST3, IL15RA, ITGB8, SAXO4, APOBEC3A, ATP13A2, CXCL11, PLA2G7, PRR5, SLC2A4RG, ZC3H3, CD209, IL6, ABTB1, TANC2, RTCB, MPZL2, LRP3, PLEKHG4, TRHDE, MYBL2, STAT2, ZFYVE28, FMO5, CD226, SOX12, CD101, GNG2, MRPL40, MXD3, DUSP4, BAD, MARCKS, TEKTIP1, MYB, TNIP3, TRAF3IP3, HSPG2, NR4A1, BRCA2, CD274, CAMK1G, GBP1, BIRC7, CD36, AMOTL1, SELENOH, CYP27B1, SORL1, DDX60, CACNA2D2, BTBD2, FN3K, CCL23, PNPLA1, IL36B, TNFSF13B, MX2, ADAR, IRF4, CCL3, NME1, OR6N1, SPON2, SLC30A3, GOLGA7B, LRRC32, EEF1AKMT3, MCRIP2, SNAI1, EPOR, AFDN, IFITM10, ABCA7, RPL3, CASS4, DNAH17, PLOD2, DHX58, APOE, DAB2IP, IFIT2, AIM2, EPS8L2, ZBTB7C, LAMP3, MMP8, GPD1, LY6E, CDKL1, SPTBN5, HERC6, PNPLA7, LYSMD2, P2RX1, CXCL5, ZNF589, LSR, CNIH3, LRRC75A, PLXNA3, PADI4, SPPL2B, SRRM3, DHDH, TM4SF19, BAALC, ISYNA1, BIRC3, CENPF, SSBP4, MKI67, WDR90, CA12, CYBRD1, LAD1, RPS28, BCORL1, PRR33, PPP1R17, SIGLEC10, APC2, MFGE8, TNFSF10, TPD52L1, FCER2, IGFBP2, DHRS13, LIMS2, CD40, TKT, TCF4, WBP1, NEIL1, ARHGEF17, CEACAM21, HES1, CCDC88C, RAPGEF5, RNH1, MARK4, CLEC4A, DTX3L, SCIMP, NME3, SCAND1, MICAL2, LRRC8C, PDLIM1, TMUB1, ACKR3, ZNF219, TRIB2, WDR54, XAF1, CACNA1F, BEX3, GPC4, PER1, EGLN1, PLEKHH3, CDH23, TOR1B, FABP4, MIB2, IFIH1, ANKRD33B, RGL1, GRAMD4, ST6GALNAC2, GTF2H3, IL36RN, MYBPH, SEZ6L2, OBSCN, CDA, FASN, RHOF, OASL, ADRA2B, TBC1D10C, CCL5, PLEKHA7, AGRP, SSB, ARC, EEF2, IFIT3, CCNA2, NFE2L3, MXD4, TOP2A, RNF213, CCM2L, TIE1, A4GALT, ACADS, GLIS3, IL1A, ARL4C, GPX1, RFNG, ARHGAP45, FPR2, AKAP7, VLDLR, GRIN3A, AASS, SLAMF7, NRGN, DSP, SLC47A1, FYN, GMPR, NOC3L, LRRC45, SAMD9, GPR84, FTH1, CAMP, SIGLEC1, SH2D3C, CCL28, IMPA2, PLCD3, DPP4, PIWIL4, FOXP4, ISG15, PDE4B, BCL2L11, NR1D1, FGL2, TCEA2, SMOX, RAVER2, SP140, IQGAP3, PARP12, PSTPIP2, FAM20A, CDCA4, EPHB2, IFIT1, ADRB2, IQSEC3, CACFD1, IFI35, MRC2, TBC1D17, TROAP, PABPC4, SEMA4A, FAXDC2, HSD11B1, OAS1, GDF15, EHD2, R3HCC1, KCNJ5, ARSB, FARP1, IFI27, IL15, MYO15B, C3, CIART, CFD, APOL3, TGM2, ACOD1, RFLNB, SASH1, CYGB, SPPL2A, IFITM3, ELOB, ITIH5, JAK2, CCDC85B, ADAMTS14, MAML3, KLHL17, MXRA8, IL4I1, RHOB, RNPEPL1, NDUFB7, PHF11, ZNF581, CCDC106, SSH3, PWWP2B, HSH2D, TMEM163, P2RY6, NDP, SARM1, CD9, S100P, IFI44L, TESPA1, PIGQ, VMO1, MAMLD1, MUCL1, GCH1, PNPLA2, PC, THBD, CCL8, EXD3, RNF125, DPEP2, LAMB3, DGCR6L, OPLAH, GPA33, OAS2, UXS1, ADISSP, GPAT2, ASPM, N4BP3, GDPD3, MST1, DDX60L, NAPRT, KDR, ANGPTL4, PDK4, MCOLN2, AFAP1L1, RPS6KA2, RSAD2, D2HGDH, BAIAP2, SAMD9L, PRRT4, ITGAE, PCBP4, GLI4, RHOH, FSCN1, SLFN12, FCGR3B, PKP2, KIF2C, ME3, CCDC149, RASGRP2, BBC3, BLVRB, KIAA1614, MYOZ1, ATOX1, ZNF684, PROCR, MMP17, HERC5, HS3ST3B1, AOC2, C1R, CTDSP1, IDO1, IL2RA, NT5C3A, NET1, ZNF628, H1-0, KIF22, LSP1, KLHDC8B, ALDOA, CEP170B, SCLT1, TNFAIP6, THBS1, TRIM69, HDDC3, RPL18A, IL36G, MZT2A, SHB, SLC17A7, PDLIM2, CDKN2C, PPIL1, HELZ2, FHL1, RAB7B, PIK3IP1, FCN1, ZWINT, SATB1, PTGIR, CFAP410, GPR180, BLZF1, DDAH2, STMN1, CEP152, H2BC21, ARG1, SERINC2, ABI3, IFITM2, GPR141, BBLN, TRIM54, FFAR2, CACNB3, TLE6, IFI16, TMEM229B, GBP5, SLC45A4, MCM2, C3AR1, NOXA1, MEGF8, DDIT4, RBP7, STAT4, DLG4, SPAG4, UBE2L6, SLC16A10, MYH11, KCNC4, IL32, RPLP0, PNPT1, SLC41A2, SPIN4, CST6, TMEM44, ACP5, ZNF142, CD38, TAP1, KIFC1, GP1BA, CFAP161, CD48, ICAM5, AK8, COXFA4L3, AMPD3, C1orf159, ALDH5A1, MCRIP1, KL, PLSCR1, CPNE2, NEXN, SLAMF8, YPEL3, C16orf86, RCN3, RTP4, AJM1, IL21R, NACC2, RBP4, FOLR3, IFI6, VPS51, WNT5A, S1PR4, PSME2, MLPH, CLEC6A, CABLES1, ZNF524, LDHD, FHIT, TDRD7, OSBPL5, SH3RF3, NLRP12, SPMIP1, VWF, ATP2A3, ITPKB, ITGA3, UNC5B, WFIKKN2, IGLON5, RRM2, PPFIA4, RUFY4, TM4SF1, TAFA4, AIG1, TBC1D2, SLC1A3, PRMT2IP, STARD10, MYL5, AOC3, IGF2BP3, CLEC5A, ERRFI1, PIF1, GBP7, ZDHHC19, ZNF703, CD69, IL18, SNED1, ADAMDEC1, HS3ST2, NCAPH, HAVCR1, PTPRF, IL7R, FCRLA, PLXNA2, SGSH, THEM6, LAP3, RCAN2, KCNIP2, C1S, ITGA6, SEMA7A, FGFR1, GPR153, USP18, SCG3, KIF20A, FAABTP, ISG20, TMEM123, RPS2, ANKRD22, TRIM5, CXCL1, SPTBN4, NATD1, PNPLA3, ZNF618, SLC30A4, PLGRKT, WHRN, ZDHHC8, ITGA1, SOD2, MX1, EGFL7, MAD1L1, SLC39A8, HLA-DOA, FOXM1, ASRGL1, MRPL41, UNC13A, C4orf33, SH3BP4, NLN, CMTR1, SCRIB, TK1, PPARGC1B, FAM241A, PDSS1, PIDD1, CD93, PDZD7, EMP1, LRFN4, MNMIP1, FPR3, RGS18, APLN, STK39, AGRN, LAMB2, PLK1, TLR2, KIFC2, RIGI, AMDHD2, PLA2G6, MFAP5, INSR, APOL1, SLC26A11, ACSM3, H2BC18, USP13, TNNI1, QPRT, SLC9A9, ATG2A, ARHGAP33, CCDC88B, PHGDH, CCL7, CHST7, RPLP1, NXF3, CHIT1, SLC5A3, FAM177B, MAP2K6, BST2, BACE1, TLE3, CRACR2B, GPR35, CXCL10, CCL2, MZT2B, NAV1, EPHB6, PHLDB3, PFKFB3, IFIT5, STAT1, RIPOR2, HP, TIMP3, SLC24A4, RPL10, COL6A3, KCP, DNAAF1, CCL4, MAFK, ALK, CDCA5, SIGIRR, DBP, TXN, TLN2, ANO8, ALOX15B, ETV7, LILRB2, TMEM114, CD80, CD37, RASSF7, ANLN, HLA-DQA2, CHTF18, KRT4, SESN3, NOP53, MGLL, SH3PXD2B, OAS3, IFITM1, DYRK1B, SPATS2L, CP, SPRY1, CXCL8, TONSL, MDK, DCUN1D3, IL1B, SLC25A29, PARP9, LRP5, CDCA7L, METTL1, EPSTI1, GPR162, SLC67A1, SERPING1, GBP4, CCDC102B, SLC4A7, LILRA5, TMEM255A, JOSD2, CDC20, CTSF, CMPK2, CLIP2, FNDC10, CKB, PCBP1, TNNI2, ASGR1, SLAMF1, PSMA4, FHDC1, SP110, JMJD7-PLA2G4B, CMKLR1, ANGPT4, SHMT1, GPR183, BCAT2, EIF2AK2, TSNARE1, TRAPPC6A, FAM174C, CTSD, NGFR, ADSS1, ARHGAP6, CARD14, BMAL2, NKX3-1, MGMT, GADD45B, PADI2, AHDC1, TNNT3, ADGRA2, SLC2A6, NCOA7, COL27A1, CLEC4E, C1orf21, MREG, ADGRB1, ABCA6, NMI, FKBP5, MAPK8IP3, AKR1C2, SRGN, ALDH7A1, BATF2, JAK3, CHRM4, ST6GALNAC4, RPS5, CH25H, SIGLEC15, IFI27L2, DYNC2H1, NQO1, KRT79, LRP1, GSTM2, FAM110A, MACC1, HTRA3, LGALS3

Column: mmc1.xlsx-healthy_ctr_vs_Spike-symbols_98
Caption: we studied a sub-cohort from a large SARS-CoV-2 seroprevalence study in healthcare workers15 (Table **S1**)  Table S1
Genes (192): R3HCC1, PPM1N, OAS2, DHX58, ADRB2, CTDSPL, LAMB3, FHL1, UBE2L6, IL15RA, SARM1, GBP5, PARP9, TMTC2, NLRP12, STMN1, TOR1B, CMKLR1, DENND2B, TLR2, NAV1, CFAP161, STK39, IFIT3, DDX60, RSAD2, ISG15, IFI35, IFIH1, SP140, OASL, FARP1, STAT4, IFITM2, DYNC2H1, HSH2D, LILRB2, APOBEC3A, SLC25A28, HELZ2, SLC47A1, LY6E, LRRC75A, SESN3, IFIT1, GBP1, TNNI1, MUCL1, SP110, PLEKHA7, OAS1, GPR34, GCH1, ITGB8, EPHB2, IL1B, COQ10A, PDK4, SLC17A7, TAGAP, TNFSF10, CD36, PHGDH, TPD52L1, LGALS3BP, KL, DAB2IP, CMTR1, PLSCR1, OAS3, CA12, GPR35, COL6A3, IL27, SIGLEC1, IDO1, ADAR, IL4I1, FPR3, CD274, HBEGF, SLC39A13, SHISA5, PSME2, H2BC21, GPR84, BACE1, AMOTL1, THG1L, ZC3HAV1, ETV7, SLC2A6, ASPM, TUBA4A, FFAR2, MYB, DDX60L, P2RY6, TCEA2, PROCR, RNF213, RIGI, IFI27, COXFA4L3, CCL5, RGL1, LAP3, TNIP3, PARP12, ZNF780A, RBP7, XAF1, IGF2BP3, PTGIR, PLK3, CD38, FMO5, METTL1, TMEM170B, KRT79, ISG20, FAM177B, DGAT2, AOC3, ASRGL1, EIF2AK2, ZWINT, ANKRD22, PNPT1, IFI6, FAM89B, IL6, FBXO6, TLR7, APOL1, GBP4, TRAF3IP3, IFITM3, HLA-DOA, CMPK2, AIM2, RGS18, IFITM10, TNFAIP6, WFIKKN2, MX2, PARP14, NT5C3A, USP18, CCL3, TNFSF13B, EPSTI1, ANGPT4, OPHN1, CXCL11, NEXN, BATF2, KCNIP2, BST2, SOD2, JAK3, SAMD9L, KCNA2, STAT1, CD69, HERC5, CD80, MRPL40, IFI44, AGRN, HSD11B1, DPH5, RNF125, SERPING1, IFITM1, IFI44L, HS3ST3B1, SAMD9, GMPR, ABCA6, IRF7, HERC6, CTDSP1, TRIM5, LILRB4, SCARF1, ARHGAP33, IFIT2, MX1, AGRP, CXCL10, IL2RA

Column: mmc1.xlsx-postCOVID_Spike_vs_healthy_Spik-symbols_98
Caption: we studied a sub-cohort from a large SARS-CoV-2 seroprevalence study in healthcare workers15 (Table **S1**)  Table S1
Genes (798): ANAPC7, KDM8, PDIA5, PRKD2, DCUN1D3, RHBDF1, MT2A, TIPARP, RILPL1, FOXRED2, ISYNA1, IFT54, PIK3IP1, ANAPC1, NR4A1, MILR1, NXPE3, WDHD1, SLC16A3, STON1, WDR35, ZNF250, STEAP3, RNASEH1, CARD14, CAPN11, NOLC1, RASGEF1A, SLC29A1, PTCH2, LMBR1L, BANP, ZNF703, MAP10, RIOX2, EXOSC6, POLA1, FAXDC2, MPEG1, API5, FBXO45, RIC8B, PALLD, ZNF689, DGCR8, TEX261, IFT70A, ZNF641, UBC, CCT6A, MNMIP1, SETD6, BLNK, ARHGAP6, P2RY6, MXD3, EVL, TBC1D17, NCKIPSD, ZNF319, SMARCAD1, GPR162, KIAA0586, KPNA3, URB1, LIMA1, VAMP2, IL7R, TXNDC9, ALDH1B1, CCDC149, NR1D1, SLAMF1, OSBPL7, PPP2R5B, SLC2A4RG, TMEM229B, A2M, RTN4IP1, NAT1, FICD, PC, BLVRB, CASS4, BMP1, HEATR3, LSP1, RBM38, SLC35E4, ANKRD37, PTPDC1, NEK1, SERPINB8, TCF4, PRMT3, ZNF551, SLC16A10, ZNF469, TTPAL, PLEKHH3, PLA2G7, MAMLD1, TIGAR, TMUB1, CLEC6A, HYPK, PNO1, CLCN4, GLDN, NRP2, TASOR, F8A1, EIF3B, ALOX15B, KMT5C, SPTBN1, KRT4, TSC22D3, TLR7, GFM1, DNM1L, LCMT2, FN3K, SPARC, SH2D3C, PSMG1, HILPDA, GPATCH4, MLLT3, MLKL, HSPA6, NEK4, KCNJ2, VASH1, PIGM, EDN1, HAGHL, ZBTB25, PDZD7, QPRT, CYP20A1, LYPLAL1, ICMT, C1orf21, NFIL3, PRKDC, CD226, SNRPD1, EMC9, KRCC1, CXCL10, PLXNA1, PSTPIP2, NDP, FPR2, NAPRT, CD36, TRAM2, SLC25A29, SLAMF8, ZNF331, FTH1, MMP17, DBP, THAP12, AP3M1, CLEC4E, FBXO32, ABCF2, CEP19, MAFK, ROBO3, RPS28, PREP, CDH23, PRR5, SLC26A11, ZBTB39, PSME3, SPRED1, FAM156B, HK2, ATG2A, YPEL2, UTP20, PER1, WDR36, GNG12, NFKBIZ, P2RY1, PLOD2, ZNF480, FCN1, TRIM37, HERPUD1, AFMID, SAAL1, TNFSF10, ARL4C, HSPG2, RUVBL1, ARHGEF40, H3C6, BARD1, BMAL2, MYO9B, ATIC, CNNM4, TOM1, ANGPT4, DPY19L1, AP5M1, SLC36A1, TMEM114, TNNI2, ZC3H12D, TPRA1, IGSF10, GALNT12, CNOT6, RNASE2, ZNF804A, EGLN1, BNIP3, CEP44, IFRD1, TMEM165, WIPI1, CAPN5, SORBS3, PTGS2, CYP4V2, FOXO1, RIN3, RNASEH2C, GIMAP6, RAVER2, NAIP, AMIGO2, SPPL2A, ZNF416, NOP56, RCC2, TNFSF9, RABIF, JPT2, COA7, ADM, TRMT6, BBC3, CYTIP, DUSP6, CLEC4A, PVR, ZNF33A, POFUT1, GAPT, TUBA4A, EMD, MNDA, SFMBT1, PPM1H, NLRP12, CCNG2, BTG2, C1S, C3AR1, SLC1A3, CSNK2A1, UBE2V1, SNRPD3, FARSB, PPP4R1, PDSS1, LIG4, DOCK6, CEBPD, HEG1, DDIT3, GALNT10, TRAF4, RRP1, LTBP3, APOE, ANKZF1, TBX6, SAMD9L, CEACAM8, BASP1, GNPNAT1, DLEU7, MT-ND2, TMX2, MAK16, SLC45A4, MFGE8, ICA1, PDE12, NFKBIL1, GADD45B, NFE2, FKBP4, ACOD1, DNAJC10, ARL4D, CNOT12, TROAP, NAA80, NCOA5, GTF3C6, ADSS1, GEM, TIMM17A, CHAMP1, GOLPH3L, PGBD4, ADO, USP31, WDR54, TNNI1, CCDC112, CCDC17, RHOH, NSMCE4A, FDXR, BST1, TRIB3, UBE2D4, SLC5A6, MEF2D, CRTC2, TRPM4, KMO, BIN1, MZT2A, COG2, SLC26A2, URB2, ARPIN, THOP1, WDR77, IGLON5, SLC35A5, OVOL1, CD38, SPSB1, IMPA2, PHTF1, AMMECR1, DDX20, AGL, PRPS1, RFX2, UTP15, CALM2, YPEL3, MIOS, ZNF316, AK6, GPR65, ABTB1, LIMD1, ZNF484, CCDC85B, ADAM28, N4BP3, HOMER1, PIDD1, DEGS1, HSD17B10, CLEC4D, CDK18, TSNARE1, NRCAM, CLK3, TMEM178A, CYTL1, FKTN, ZNF41, SRPRB, PLA2G4C, EEPD1, DOLK, GBP5, AVIL, SLC67A1, SLC27A1, FFAR2, SLC11A1, ALG6, NUP205, ARID3B, CRYBG1, FPR1, GTF2H2C, APBB3, TMBIM4, GIPR, ING1, RHOF, FKRP, TRIM47, DCBLD2, FPR3, CYP1B1, ELP1, ZNF581, SPAG4, CARD19, DPH1, DARS2, UBASH3B, RNASE6, CCNJ, DDIT4, HFE, ZFP30, NPRL2, TRIP10, SEC14L1, CHST2, GSDMB, NUP35, ABHD15, ARHGEF28, SH3TC1, PLK3, CRY1, SCG3, TSLIG3A, YTHDC2, GATAD2B, LGR4, FAM110A, KL, FLVCR1, TGFBR1, SCAND1, MAST2, TREML2, MSTO1, ME3, SLC35B4, GOLIM4, RAPGEFL1, BHLHE40, DSE, FBXO4, NR4A2, PADI2, CCL23, ADTRP, NME1, ARID5B, MYH11, TMEM121B, MTOR, ATR, CXCR4, COL6A1, TIGD6, PABIR1, JMJD7-PLA2G4B, PIF1, NFE2L3, MPHOSPH6, USP1, EVC, RAB11FIP2, MSANTD4, TGFB1, PPDPF, CTPS1, ZNF559, SGSH, JMY, WDFY3, CEBPB, TNIP3, TYW2, EGFL7, ZFYVE28, GALNT1, CLK1, NOXA1, STARD13, INTS7, APBA3, PHF3, ACACA, CLMN, MARVELD1, PPFIA4, ZNF605, FUT8, BBLN, BDP1, MFAP5, SLC41A2, PCYOX1L, HMG20B, SLC25A12, B3GALT6, ZNF747, KCND1, KIFBP, DGKA, GRIN3A, DEXI, NOCT, TRIB2, AFG2A, PCP2, CH25H, UNC13A, FAR1, TDRKH, GNG2, PPIL1, CCL8, MTSS1, SLC29A3, MCM3, LETM1, SEMA7A, ANKRD22, SDAD1, OTUD6B, CHAD, RAD51D, EIF3J, ARSB, CCT5, QNG1, CCM2L, HMGB2, SPDYE6, ATG4B, NETO2, SHLD2, CCR2, FOCAD, MYB, SHB, FHAD1, ZNF268, SHPK, PDIK1L, TK1, PKP2, SACS, PIK3R3, TLR5, GSTM2, B3GALNT1, TPM2, JAK3, TIMM23, PNPLA2, ARHGAP45, PRAM1, PUS7L, G0S2, TANGO6, CEMIP2, SIGLEC10, SLC7A8, ABCA7, HEY1, PAK1IP1, EXOG, PRSS53, ZSCAN18, NR1H3, SLC12A2, NLN, MAPK3, POLR1B, KLHL24, MIS12, SLC16A6, MAN1A2, SFXN5, INHBA, ZNF780A, IKBIP, ZNF780B, MT-ND1, SAXO6, CDK11A, NDUFAF6, ITGA4, SF3A2, CTSD, FAM13A, GIMAP8, MANF, SLFN12, ARMC6, PLAU, IGSF8, NHERF1, MTRR, DISC1, NIPSNAP3A, PSPH, PPP1R15A, ALDOA, CA2, SAXO4, ZFP3, HRH1, PTPRO, MEFV, CRY2, LMNB1, CD209, CTSV, LHFPL2, ABCC5, ZMYM5, NFYB, OMA1, WRN, TRPT1, MKKS, LTV1, CEP15, CD72, ST6GALNAC4, SIGLEC5, PSMD1, CDKN2C, GPR183, USP13, ZNF470, TOB1, PLEKHA7, DHRS13, ATG16L2, IQGAP3, CYB5R2, LANCL2, EPOR, WHRN, NDRG1, RPL36, PHC2, HIGD1A, ZDHHC21, SLCO2B1, ULK1, PCOLCE2, EXOC6, SKIL, FBXL15, CDA, BICRA, PSRC1, METRNL, RABEPK, OR6N1, VAV3, CCL2, CD180, ACTL6A, ARL6IP6, POLR1F, SAMD4A, CEP290, RMDN2, HYCC1, ZNF684, IFT88, PRR33, PWWP2A, FAM193B, IFI27, EPS8L2, BORCS7, IGFBP2, MISP3, ELL, GPX3, RCBTB1, NGFR, RAB39A, RAB3A, CDCA4, TBC1D2, RAB20, PNPLA7, SNX12, MRC2, PMS1, SH2B3, PPME1, MAPK8IP3, FYN, RAB7B, SRD5A3, SLC2A1, CSPP1, INTS2, TAMALIN, SLC6A8, CEP78, TUFT1, TESK2, BCORL1, ALDH7A1, PDK4, EIF4A1, ARL13B, ZNF280D, FFAR4, ZNF37A, CXCL11, MICAL2, DHDH, TBX19, CD52, RORA, GDF15, TBC1D8, HDAC10, HCST, NECTIN1, HROB, OSBP2, KAT14, UBOX5, CMKLR1, TBC1D10A, AMDHD2, PLEKHG3, INSIG1, POP5, CCL28, SOBP, PRXL2C, MYO1A, IDE, COL6A2, SLC7A1, DNAJB1, ZNF354A, BEX3, ANKRD33B, AGK, RMI1, AVPI1, DDIAS, SFPQ, MYO7B, ALDOC, ETV5, PIGC, ZNF516, WDCP, GUK1, CASP5, FOXO3, PLCD1, HASPIN, ITGAE, ATP6V1E2, MYBL2, MARK4, RAPGEF3, HYCC2, RASSF7, FILIP1L, TNNT3, ELOB, YWHAH, TSEN34, LACC1, CCNYL1, UPP1, KDM5B, CHMP4C, ALG5, CIAPIN1, METTL26, GAR1, SLC39A8, FUT4, BTBD3, TXNDC17, THBD, ZNF75A, ZSCAN26, RRP15, IKBKE, ATAD2B, USP46, STK10
